Paper: PMC10887204
Gene lists read by software from the paper's tables and supplementary files (Rummagene). Names were converted to human gene symbols, whatever the organism studied; row order is not kept.

Column: biomedicines-12-00293.nxml-Table_2-Cytokine
Genes (5): IL6, IL2, IL10, IL4, CXCL8
